Paper: PMC11590409
Source: Rummagene, which extracts columns of genes from supplementary tables. Genes are given as human symbols even where the study used another organism, and not in the table's order.

Column: 40478_2024_1895_MOESM2_ESM.pdf-1-Unnamed_9
Genes (5): CD274 LAG3 TGFB1 CD244 TGFBR1

Column: 40478_2024_1895_MOESM2_ESM.pdf-2-CCR2
Genes (17): CCR5 CXCL5 CXCR5 CXCL1 XCL1 CXCL14 CXCR4 CXCR1 XCL2 CXCL6 CXCL9 CXCL10 ACKR3 CCR1 CCR7 CXCL16 CX3CR1

Column: 40478_2024_1895_MOESM3_ESM.pdf-1-IL2RA
Genes (23): KLRK1 CXCL2 LTA STING1 TNFRSF13B ICOS TNFRSF13C CCL26 IL6R CCL17 CCL2 CX3CL1 NT5E TNFRSF4 CCL8 TNFSF15 ICOSLG TNFSF13 TMIGD2 CD28 TNFRSF25 KLRC1 CCL22

Column: 40478_2024_1895_MOESM3_ESM.pdf-1-Unnamed_1
Genes (7): BTLA CSF1R CTLA4 IL10RB PDCD1 TIGIT CD96

Column: 40478_2024_1895_MOESM3_ESM.pdf-2-CCL25
Genes (21): CCR4 CXCL11 CXCL9 ACKR3 CCR1 CXCR1 CXCL10 CXCR6 CXCR3 CCL19 CXCL3 CXCL13 XCR1 XCL1 CCR3 CCR9 CXCL5 CXCR5 CXCL1 CCR10 CCL5

Column: 40478_2024_1895_MOESM6_ESM.pdf-0-ns
Genes (11): HLA-DQA1 HLA-DRB1 HLA-DRA HLA-DQA2 HLA-DQB1 HLA-DOB HLA-DOA HLA-DMB HLA-DPA1 HLA-DMA TAPBP

Column: 40478_2024_1895_MOESM6_ESM.pdf-0-B2M
Genes (7): HLA-A TAP1 HLA-E HLA-B MICB HLA-F HLA-C

Column: 40478_2024_1895_MOESM6_ESM.pdf-0-ns_B_TN_L_8
Genes (35): RAET1E ICOS STING1 CD226 PVR CD70 CD48 TNFRSF13C TNFSF9 SLAMF1 TNFSF13B CD58 HHLA2 TNFSF14 LTA TNFSF18 TNFSF8 TMIGD2 ICOSLG CD40 ULBP1 TNFRSF13B TNFSF13 CD28 TNFRSF18 TNFRSF14 CD27 KLRC1 CD276 TNFRSF9 CD40LG ENTPD1 TNFSF15 TNFRSF8 NT5E

Column: 40478_2024_1895_MOESM6_ESM.pdf-0-
Genes (18): BTLA TGFBR1 IL10RB TIGIT IDO1 CD160 LGALS9 CSF1R TGFB1 CTLA4 IL10 CD244 VTCN1 KDR PDCD1 HAVCR2 CD96 CD274

Column: 40478_2024_1895_MOESM6_ESM.pdf-0-ACKR3
Genes (33): CCR10 CCR3 CXCL6 CCR5 CCR2 CX3CL1 CXCR1 CXCL10 CCL19 CCL17 CX3CR1 CXCL3 CCL8 CCL20 CXCL1 CXCL13 CXCR4 XCL2 CXCL16 CXCL5 CXCR6 CXCL11 XCR1 CXCL14 CXCR3 CXCL2 CXCR2 CXCR5 XCL1 CCL21 CCR7 CCL2 CCR4

Column: 40478_2024_1895_MOESM14_ESM.xlsx-Sheet1-Supplementary_Table_2_Gene_list_of_greenyellow_module
Genes (148): MPP1 CD300C ZNF215 TNFRSF13B POU2AF1 CTSW CD96 NCF4 SIRPG PRF1 DPEP2 KLRC2 CD6 CD3E CD79B SP140 SH2D1A TASL CLEC17A FCRL1 CD79A JSRP1 KCNA3 GZMA TBX21 CXCL10 CD3G IL16 GNLY IL21R CCR4 SIGLEC12 POU2F2 GZMH P2RX1 SPIB KLRK1 IGLL5 GRAP2 SIT1 CXCL13 CST7 TNF MAP4K1 BLK IL2RB ADAMDEC1 ADGRG5 CD2 C1orf162 C19orf38 TMEM176A CCL19 ITK CLEC4A RASGRP2 ACOT7 CYTIP PDCD1 LAG3 PCDHAC1 CD72 TMEM176B PYHIN1 TRAF3IP3 MS4A1 SH3BGRL2 ZBED2 BIN2 ZAP70 KLHL6 CD38 GBP5 IL2RG TMEM150B OR2D3 PTPRCAP LAX1 NKG7 PHOSPHO1 MS4A4E OR2I1 GFI1 IL12RB1 C11orf21 MZB1 MICB GZMB TG FCRL5 JCHAIN GPR174 CCR2 KLRC4-KLRK1 NIBAN3 GZMM SH2D3C FCGR1A TCL1A AOAH CD19 SH2D2A CEACAM21 P2RY8 IRF4 SCML4 C16orf54 GIMAP7 PIM2 PARP15 INMT UBD CD8A FOXP3 BATF3 PLA2G2D CALHM6 SCARA5 SELL CD7 UBASH3A AIM2 ATP2A3 TIGIT LTB SLAMF7 P2RX5 CD27 CTLA4 IL32 SLAMF6 HTRA4 OR10A5 CARMIL2 SARDH MCOLN2 HVCN1 RUBCNL RAC2 ANKRD65 LCK KLF2 PALM2AKAP2 GNGT2 CXCL9 CCL21 CD8B PLAC8

Column: 40478_2024_1895_MOESM16_ESM.xlsx-MHC-Gene
Genes (21): HLA-DPA1 HLA-DQA1 HLA-DRA HLA-DOB HLA-E HLA-DPB1 HLA-DMA MICA HLA-DQA2 HLA-C HLA-B B2M TAPBP HLA-F TAP1 HLA-A MICB HLA-DQB1 HLA-DMB HLA-DRB1 HLA-DOA

Column: 40478_2024_1895_MOESM16_ESM.xlsx-Co-inhibitor-Gene
Genes (21): PDCD1LG2 VTCN1 CD160 CD244 BTLA TGFB1 LGALS9 CD96 IDO1 LAG3 TIGIT HAVCR2 CSF1R IL10 CTLA4 IL10RB TGFBR1 ADORA2A KDR PDCD1 CD274

Column: 40478_2024_1895_MOESM16_ESM.xlsx-Co-stimulator-Gene
Genes (46): STING1 CD80 TNFSF4 CD86 TNFSF18 ICOS CD276 TNFRSF13B IL6 CD40 PVR RAET1E IL6R TNFRSF8 TNFRSF25 CD58 HHLA2 KLRK1 CD48 TNFSF14 ENTPD1 KLRC1 TNFRSF13C NT5E ULBP1 TNFRSF18 CD40LG ICOSLG TNFSF13 BTNL8 IL2RA CD27 SLAMF1 TNFRSF9 LTA TNFSF9 TNFRSF4 CD28 TMIGD2 TNFSF15 TNFRSF17 TNFSF13B CD226 TNFSF8 CD70 TNFRSF14

Column: 40478_2024_1895_MOESM16_ESM.xlsx-chemokine-Gene
Genes (40): CXCR6 XCL2 CCL8 CX3CR1 CXCL6 ACKR3 CCL20 CCR7 CCL21 CCR10 CCL22 CXCL11 CXCL3 CX3CL1 CXCL9 CCL19 CCR4 CCL2 CXCL16 CXCL1 CXCL12 CXCR4 CXCL5 CXCR5 CXCR3 CXCR1 CCL17 CXCL2 CXCL10 CXCL13 CXCL14 CCR2 CCL28 CCR9 XCL1 CCR1 CCR5 CCR3 CXCR2 XCR1

Column: 40478_2024_1895_MOESM18_ESM.xlsx-nrDEG354-Supplementary_Table_6_Differentially_expressed_genes_between_high-GYMS_and_low-GYMS_BrMs
Genes (351): GMFG G0S2 BMP6 SIT1 GBP4 MT2A SOBP TRAF3IP3 HCK TMEM150B IL12RB1 MEFV ZNF831 LRRC75B FPR2 C14orf132 SPI1 SDK2 LRATD1 IL21R FCGR2B SLC30A2 HK3 SFTPC SLAMF8 PDCD1 F13A1 CD6 CORO1A KRT15 CCR2 IKZF1 PLCG2 IL23A PSMB9 CD3D CD3E PADI1 CTSL PWWP3B ADGRE3 EYA2 MACC1 CD27 RASAL3 TTC24 WAS SIRPB2 ITGAE COL6A1 HOXB1 BLK P2RX5 ADGRG5 GREB1 CLEC17A VTCN1 CCR5 CXCL11 IL2RA ADAM19 ITGAM CXCR3 SERPINB9 MT1E LAG3 KYNU GDF7 C19orf38 COL23A1 STX11 CST7 GRAP2 BCL11B IL16 KLF4 IGLL5 GK CD226 H3C12 CSF2RB TNFRSF8 CST4 AREG PAX7 LSP1 IL1R2 CD209 CD8A FPR1 SIGLEC10 GPR174 FCGR3B CLEC12A C5AR2 BTK PTPN7 CD1D FADS2 LCP2 BCL2A1 ITGA5 GPR84 TNFRSF13B SIGLEC12 KLRK1 SERPINB4 EPPIN P2RY10 PIM2 FASLG GBP5 GZMH ITGB8 CD72 CFAP57 C1QB NIBAN3 GZMA EMID1 GIMAP4 LY9 TRIM71 MMP1 TXNRD1 VCAM1 UBASH3A CD244 LYZ SPZ1 TRAT1 CLCA2 FYB1 CD48 PLA2G2D ART3 LRIG3 ABI3 PYHIN1 ARK2C IL2RB MCEMP1 ITK SLAMF6 CYTIP CRTAC1 SASH3 VEGFC CDON BTLA MAB21L1 ZAP70 CD2 SFRP4 SOX11 JSRP1 IKZF3 DCHS2 LILRB2 SPN P2RX1 KL TCL1A KLRC3 CD5L UNC13D STAC2 BPIFB1 PRF1 EOMES TASL FCMR JCHAIN S100A3 IL7R RGS18 CD247 BATF2 C16orf54 MAGEB4 PLAC8 ARHGAP15 CCDC141 CDH11 RUNX3 NCF1 BASP1 SIRPG CD274 HSPA2 INMT CD79A SLAMF7 MEIS1 IRF4 MS4A1 MZB1 SPRR1B GZMB SHISA6 LTB SLITRK5 SFRP1 FCN1 TPTE2 CDH10 IL18RAP PDCD1LG2 P2RY8 HLA-G FCRL5 ZBED2 NKG7 MIXL1 CDC20B LCK ABCC4 SP140 HPCAL4 FGD2 LGI2 XCR1 MPEG1 ARHGAP25 SCML4 TM4SF19 LILRB5 SH2D1A LILRB4 UBD GFPT2 NTSR1 SHISAL2A IRF8 GIMAP7 MFAP3L SNX20 GNGT2 CD96 ZNF713 CLMP ADGRG3 IL20RB WDR93 CALHM6 PHOSPHO1 IL15RA LILRA5 THEMIS TBX21 CCR3 FAM78A MNDA CLEC4A APOBEC3A OR10A2 HASPIN TM4SF1 CRLF1 RALGAPA2 CD79B CDKN2B MAP4K1 JAML OR2I1 OSCAR FGFR3 APOBR ARHGAP9 KLRC1 GJA3 HMGA1 STARD5 CD53 PRSS12 NRROS HILPDA CD300E PLEK CD3G IL2RG MYO1F LYNX1 DCBLD2 PTPRC GIMAP5 IL32 NBEA SLC29A4 TNFRSF6B DOK2 TIGIT GZMM FOSL1 S100A8 GBP1 PBOV1 TAGAP PALM2AKAP2 LILRB1 KLK5 REG1A WNT3A CXCL13 MCOLN2 DNASE1L3 CD4 APOL3 MARCO IFNG HLA-DOA ANKRD35 ADGRE1 ABCC2 GPAT3 PTGER4 GIMAP1 RHOH AOAH LCP1 CLEC10A DDI2 RASGRP2 NCR1 CD40LG GNLY C11orf86 NUGGC CXCL9 HOXB3 HS3ST3A1 GZMK ZNF215 LAX1 SELL AIM2 LST1 CTSW GLRA3 SBK1 IL15 KCNS2 CFP C1QA SBK3 RAC2 CLNK ZNF683 TFPI ITGAL FERMT3

Column: 40478_2024_1895_MOESM19_ESM.xlsx-LASSO_15gene-Unnamed_1
Genes (5): CCR2 MAB21L1 C14orf132 ID1 IL12RB1
